Gene lists read by software from the paper's tables and supplementary files (Rummagene). Names were converted to human gene symbols, whatever the organism studied; row order is not kept.

Genes (28): ATM BAP1 BRCA1 BRCA2 BRIP1 CDH1 CHEK2 MLH1 MLH3 MRE11 MSH2 MSH6 MUTYH NBN PALB2 PMS1 PMS2 PTEN RAD50 RAD51 RAD51B RAD51C RAD51D RINT1 STK11 TP53 XRCC2 XRCC3
Column: 12864_2024_10741_MOESM2_ESM.docx-2-Genes; 12864_2024_10741_MOESM3_ESM.xlsx-IsoSeq-Unnamed_5; 12864_2024_10741_MOESM3_ESM.xlsx-SOSTAR-Unnamed_5

Paper: PMC11440762
